Paper: PMC317352
Source: Rummagene, which extracts columns of genes from supplementary tables. Genes are given as human symbols even where the study used another organism, and not in the table's order.

Column: 1476-069X-2-16.nxml--Gene
Caption: RPAs with RNA from BMS2 cells consistently demonstrated significant expression of IL-**1**  LPS induces GM-SCF, G-CSF, LIF, and IL-6 mRNAs in bone marrow stromal cellsIL-11IL-7GM-CSFG-CSFLIFIL-6SCFM-CSFTGF-β1TGF-β3MIF
Genes (6): IL11, IL6, IL7, KITLG, LIF, MIF
